Paper: PMC12686709
Gene lists read by software from the paper's tables and supplementary files (Rummagene). Names were converted to human gene symbols, whatever the organism studied; row order is not kept.

Column: mmc3.xlsx-Feuil1-Unnamed_1
Genes (273): ELAPOR2, DLG4, ZSCAN18, WDR31, ZBTB41, FYN, PPM1L, LURAP1L, CTH, FSTL1, NBPF1, SLC43A2, PPM1M, MELTF, NLN, MDK, MDM4, PXDC1, TMSB4X, EDEM1, TEF, G0S2, KCNT2, FGD1, RASL10A, N4BP2, GPC6, BASP1, ZBED3, SH3BGRL2, CTBS, IARS1, ELOVL7, SNAP91, OGT, ATN1, RGS16, ASGR1, BCL3, SESN2, SEMA4D, AHRR, ACAD11, HCN4, RHOB, RPL22L1, SLC16A9, BACE2, NUP62CL, LRRC8D, ARL8A, JDP2, ZNF280C, XBP1, FOXA1, MOXD1, DPY19L4, ZNF467, CUL9, SLC7A11, IMPACT, NBPF19, CHAC1, FBLL1, LCAT, KDM7A, FIP1L1, GDF15, PLEKHG4, KHDRBS3, DECR2, CCN1, FLNA, PHLDA2, SLCO2A1, MKLN1, TCTN1, PRRG4, GPCPD1, MRC2, GFI1, SHC2, CPA6, B4GALNT4, KLF6, ATF6, SERPINF1, SIRAL2, ZFAND1, DDR2, LIF, MTX3, SMARCC2, AKNA, CALCB, YAP1, IFRD1, MEIS3, GPC3, CCND2, CITED2, NEO1, ZNF561, CFAP68, ERFE, RHOBTB3, WDR27, LIMD2, FN1, TACC1, RPL26, PPIL6, TRIB3, ANXA4, HMOX1, PLCB1, SRSF12, AADAT, EEF1A1, ARHGEF40, ZNF736, PHF21A, GMDS, ZCCHC9, ZFAND3, TSC22D3, KIF6, SKIL, MINPP1, APOE, KCNJ4, POC1B, ITM2C, C5orf34, HLA-B, PPP1R1A, AJUBA, JUND, FTH1, EIF4EBP1, DENND2A, GPSM1, FGF2, SMIM14, RIMS3, ZBED11, TMEM123, ZNF274, PARM1, NPIPB11, SLC7A3, NEIL1, NIT2, DDIT4, EBF4, PLEKHG1, KCTD13, GPRASP2, ZNF226, NHSL1, RAB11FIP1, FBXL12, SPSB2, NPIPB4, DLL1, TSC22D1, C1orf54, LAMB2, EIF4E3, NCKAP1, SLC1A4, PRKAB2, DYNLT2B, PRKAG2, SLC6A9, LEPR, EFHD1, MTHFD2, COL6A1, RND2, EPHA2, CCDC71L, NIBAN1, PTPRG, ID3, PRR4, NQO1, RAPGEF3, ACADVL, FBXW4, GPT2, NUPR1, HAPLN2, BCAT1, TEAD1, DYRK4, SGCE, CYP27C1, GARIN5A, FBLN1, ARRDC3, POLE2, ASNS, STX16, SIAH1, CCDC191, CEBPB, DDIT3, CEBPG, ATE1, FAM221A, PRDM4, ARPIN-AP3S2, GPD2, SELENOW, KDM3B, NPIPB3, RNF145, DENND5A, VHL, ETNK2, GDAP1, LRRC49, B4GALT4, KIAA0825, C1orf226, MYL5, IGFBP4, CD24, TMEM8B, GXYLT1, TES, TPK1, ZCWPW1, GYPC, H1-0, PAAF1, PLAT, TTPAL, DTNB, PLEKHF2, SIPA1L2, VEGFA, MAP1B, PCBD2, SOX4, EDIL3, PSAT1, SYNJ2, STC2, SERPINH1, RAMP2, CCDC183, PLTP, OLFM2, RSU1, RAB31, SLC2A4RG, PCK2, CREM, AKAP6, ZNF853, ARHGEF2, CHMP4C, CPS1, MAGED2, PHKA1, JUN, EGFR, ADAMTS3, ACBD4, PNCK, LDHC

Column: mmc3.xlsx-Feuil1-Unnamed_2
Genes (164): BCLAF1, CAVIN1, ADAM32, USP5, FGFR3, NOP16, CA2, ANKS3, ACTR3C, DIDO1, HSD17B7, THEMIS2, SPAG5, MRPL54, ABCB1, PAK4, CCDC102A, TEX36, L2HGDH, POLR2L, TAMM41, SKIDA1, SQLE, GATD3, H1-4, POP7, EPHX1, CANT1, RPUSD1, THEM6, SPATA24, TCEAL1, DHX37, TFRC, ZNHIT2, MICOS13, NHERF1, TPM3, HSPE1-MOB4, FA2H, SNRPD3, OVGP1, EPN2, HMGCS1, FMR1, SLC1A3, ZNF337, SPNS1, MED6, SRSF3, PDRG1, TOM1, CHCHD7, DHCR24, MVD, MARCHF8, C1GALT1C1, MED25, IL17RA, ADI1, SDHAF1, SLC19A1, MT2A, CPN1, DDX54, CA8, ALG1, THOP1, TELO2, YIPF1, TEFM, B9D2, EIF3B, TCF24, NDUFS1, ZNF207, CHKA, EOLA1, GLA, UBE2D4, DERL1, NELFB, ACD, TPRN, GPRASP3, HYAL3, MRI1, WASHC2A, CLCN7, ANAPC15, MCOLN1, LYPD1, SPEN, SP100, KBTBD6, HOXA7, TRA2A, COL2A1, BAG1, KDM3A, SNAPC4, ARL17B, PRPF6, H1-3, RARB, PNO1, CABLES1, LDLR, HBQ1, SUPV3L1, CYB5D2, CEP135, WASHC2C, PTMA, TYW3, INCENP, ATP6V0D1, ALDOC, ARHGEF28, LARP4, NAGPA, POLR1G, RAB11FIP3, TRAPPC2L, TIMM8B, NUP107, NARF, UTP3, ACP2, INSIG1, FAM174C, EGR1, FAM13B, ZNF684, REXO1, TOLLIP, IBA57, KIF3B, ZER1, NASP, IDI1, DDTL, PDCD4, MAP3K11, PRMT7, NR6A1, NUDT8, DERL3, MVK, TPRG1L, TMX2, ADAT3, SCAND1, CCDC9, SDF2L1, NUDT16L1, ATP6V1C1, PLCB4, CTSA, DDX51, MRPL27, PEX6, TECPR1, MANEAL

Column: mmc4.xlsx-Splicing-Gene_Name
Genes (78): KCTD13, DDX42, TNRC18, PDCD2, RRP8, SLC25A33, L3MBTL3, ELP4, KNL1, SMAD6, WASHC2C, ERCC2, SLAIN2, GCDH, RAB11FIP3, UBAP2, NASP, KDM3A, NBPF1, NUCLEOLIN, SPECC1, FANCA, MTA3, ZCCHC10, TCEA1, CSTF3, KCNMB4, SPTY2D1, PRPF39, LAMA4, SLC7A6, LHPP, SNAPC1, KLHL29, FBLN1, KIF3B, TACC1, SPRYD7, CNPY3, APAF1, PPM1L, CEP70, SPATS2L, SENP7, DYNC2LI1, ANO6, POC5, ZFP36L1, ZBTB11, CDK3, IMMP1L, SDHAF4, SYAP1, XRCC4, STPG1, ASRGL1, CHMP4A, FBXO34, IFT43, ESRRG, C3orf38, ZNF652, ZMAT2, RAD51C, PSKH1, SMARCC2, PXYLP1, HMMR, MYNN, NFAT5, KHDRBS3, ACTA2, SLC1A4, CCDC150, PHACTR4, VEZF1, MND1, SWT1
